Paper: PMC8685644
Source: Rummagene, which extracts columns of genes from supplementary tables. Genes are given as human symbols even where the study used another organism, and not in the table's order.

Column: bsr-41-bsr20211719.nxml--Characteristic
Caption: rank test analyses are shown in Figure 4. Increased MCM2, MCM3, MCM4, MCM7 and MCM**1**  The association between MCMs expression and clinicopathological characteristics in EC (logistic regression, TCGA database)MCM2MCM3MCM4MCM5MCM6MCM7MCM8MCM9MCM10
Genes (9): MCM10, MCM2, MCM3, MCM4, MCM5, MCM6, MCM7, MCM8, MCM9
